Source: Rummagene, which extracts columns of genes from supplementary tables. Genes are given as human symbols even where the study used another organism, and not in the table's order.

Genes (111): ADAM10, AGER, ANK3, ANKS1B, AP2A2, APOE, ATP2A2, ATP6V1G2, BIN1, C4A, C4B, C4B_2, CACNA1C, CACNB2, CAMK2D, CDH13, CHRM4, CHRNA2, CHRNA3, CHRNA5, CHRNB4, CLCN3, CLU, CNTN2, CNTNAP2, CPEB1, CSNK2B, CTNND1, DCC, DGKI, DGKQ, DGKZ, DLG2, DOC2A, DRD2, DSCAM, EEF1D, ELAVL2, EMB, FLOT1, FXR1, FYN, GABBR1, GABBR2, GAK, GPC6, GPM6A, GRIA1, GRIK3, GRIN2A, GRM3, HAPLN4, HCN1, HIP1R, IGSF9B, INA, ITGA8, KCNB1, LPAR2, LRP4, LRRK2, LRRTM4, LY6G6D, MAGI2, MAPT, MCTP2, MEF2C, MOB4, NCAN, NCK2, NGEF, NLGN4X, NOS1, NRGN, NSF, OLFM3, PCDHA4, PCLO, PDE4B, PICALM, PRR12, PRRT1, PSD3, PTK2B, PTN, PTPRF, RIMS1, RIT2, SCGN, SH3GL2, SHISA8, SLC12A4, SLC32A1, SLC4A10, SNAP91, SNCA, SORCS3, STAC3, STX1B, SYNGAP1, SYT11, SYT4, TAOK2, TENM2, TLN2, TMEM163, VPS45, YWHAE, ZDHHC2, ZDHHC5, ZNF804A
Column: KCHL_A_2253102_SM5432.xlsx-Table_S3_genes_condition-Unnamed_1
Caption: Supplemental Material  Click here for additional data file

Genes (21): CHRM4, CHRNA2, DGKZ, GRIN2A, HCN1, IGSF9B, KCNB1, MCTP2, MEF2C, NRGN, PCLO, PRRT1, RIMS1, RPL9, SCGN, SHISA8, SLC18A2, SLC4A10, STX1B, SYNGAP1, TANC2
Column: KCHL_17_2253102.nxml--Elevated_gene
Caption: in pons, midbrain, and hypothalamus, and TANC2 in cerebral cortex, hippocampal formation, and amygdala (**Table 6**)  Overview of the overlap between the elevated genes in specific brain regions (Human Protein Atlas) and the synaptic PANX1 interactome/suggestive neurological disorder/disease susceptibility genesCerebral cortexCHRM4CHRNA2DGKZGRIN2AHCN1IGSF9BKCNB1MCTP2MEF2CNRGNPCLOPRRT1RIMS1RPL9SCGNSHISA8SLC18A2SLC4A10STX1BSYNGAP1TANC2

Paper: PMC10563626
